Gene lists read by software from the paper's tables and supplementary files (Rummagene). Names were converted to human gene symbols, whatever the organism studied; row order is not kept.

Genes (76): ADA, ARTN, AXIN1, CCL11, CCL13, CCL19, CCL2, CCL20, CCL23, CCL25, CCL28, CCL3, CCL4, CCL7, CCL8, CD244, CD274, CD40, CD5, CD6, CD8A, CDCP1, CSF1, CST5, CX3CL1, CXCL1, CXCL10, CXCL11, CXCL5, CXCL6, CXCL8, CXCL9, DNER, FGF19, GDNF, HGF, IFNG, IL10, IL10RB, IL12B, IL13, IL17A, IL17C, IL18, IL2, IL20RA, IL2RB, IL33, IL4, IL5, IL6, IL7, KITLG, LIF, LIFR, LTA, MMP10, NGF, NRTN, NTF3, OSM, S100A12, SIRT2, SLAMF1, STAMBP, SULT1A1, TGFA, TNF, TNFRSF11B, TNFRSF9, TNFSF10, TNFSF11, TNFSF12, TNFSF14, TSLP, VEGFA
Column: 10020_2026_1700_MOESM9_ESM.xlsx-OLINK_inflam_96-protein

Paper: PMC13783900
